Paper: PMC6704360
Gene lists read by software from the paper's tables and supplementary files (Rummagene). Names were converted to human gene symbols, whatever the organism studied; row order is not kept.

Column: JCB-119-9168.nxml--Gene_Symbol
Caption: from the LNCaP‐miR‐145 and LNCaP‐NC cells were extracted. Arraystar human circRNA Array (815 K V**2**)  Differential expression circRNAMAP2K4KATNAL1RAPGEF2SPECC1RPL39
Genes (5): KATNAL1 MAP2K4 RAPGEF2 RPL39 SPECC1
